Paper: PMC12686428 (part 6 of 10)
Source: Rummagene, which extracts columns of genes from supplementary tables. Genes are given as human symbols even where the study used another organism, and not in the table's order.

Column: 12276_2025_1573_MOESM2_ESM.xls-Supplementary_Table_13-Unnamed_35
Genes (1282): ABCC9, ABHD8, ACAP1, ACAT1, ACOT2, ACOT9, ACOX1, ACSL3, ACSS1, ACTA2, ACTB, ACTG2, ACTN1, ACTN4, ACTR1A, ACTR3, ADAM19, ADAM33, ADAMTS6, ADAMTS8, ADARB1, ADCY5, ADGRA3, ADGRL1, ADH5, ADISSP, ADK, ADPRS, ADRB1, ADRM1, AEBP2, AFAP1, AFDN, AHNAK, AHNAK2, AIDA, AK2, AK4, AKAP1, AKAP12, AKAP6, AKT3, AKTIP, ALDH1B1, ALDH3A2, AMIGO2, AMOTL1, ANAPC15, ANG, ANGPTL1, ANGPTL2, ANKRD13A, ANKRD39, ANKRD40, ANKRD65, ANKS1A, ANKS6, ANO1, ANO6, ANOS1, ANTXR1, ANTXR2, ANXA6, AOC3, AOPEP, AP1AR, AP1S2, APBB1, APOOL, ARF3, ARHGAP1, ARHGAP29, ARHGAP35, ARHGAP5, ARHGEF11, ARHGEF25, ARHGEF26, ARHGEF3, ARHGEF9, ARID5A, ARL2, ARL4A, ARL4C, ARL6IP5, ARL8B, ARMC1, ARMC10, ARMC8, ARMC9, ARPC5L, ARPP19, ARRDC4, ARSB, ASB2, ASNS, ASPN, ATF7, ATL2, ATL3, ATN1, ATP10A, ATP1A2, ATP2B4, ATP5MK, ATP5PF, ATP6V0E2, ATP6V1D, ATP6V1H, ATP9A, ATRNL1, ATXN1, AVEN, AVPI1, AXIN2, B3GALNT2, B3GALT2, BAG1, BAG2, BARD1, BCHE, BCL2L2, BCL7B, BCL9, BCOR, BEND5, BEND7, BEX2, BEX4, BLOC1S1, BLTP2, BLVRA, BMAL2, BMPR1A, BNC2, BOC, BOK, BRD10, BRD7, BTC, C1QTNF2, C1QTNF4, C1QTNF7, C1orf198, C22orf39, C3orf70, C5orf24, C5orf46, C8orf88, C9orf40, C9orf78, CAB39L, CACNA1C, CACNA2D1, CACNB2, CACUL1, CADM1, CALD1, CALM1, CALM2, CAMK2G, CAMK2N1, CAMTA1, CAND1, CAP1, CAP2, CAPZA2, CAPZB, CASP6, CASQ2, CAST, CASZ1, CAV1, CAV2, CAVIN1, CAVIN2, CAVIN3, CBX6, CBX7, CC2D2A, CCBE1, CCDC102A, CCDC106, CCDC107, CCDC136, CCDC6, CCDC69, CCDC85B, CCDC91, CCDC92, CCDC9B, CCN1, CCND2, CCNG1, CCNQ, CCSER2, CCT3, CCT7, CD109, CD151, CD200, CD2BP2, CD44, CD9, CDC37L1, CDC42BPA, CDC42EP3, CDCA7L, CDIN1, CDK8, CDKN1C, CDR2, CEBPG, CELF2, CENPW, CEP170B, CEP70, CES1, CETN2, CFAP97, CFL1, CFL2, CH25H, CHD3, CHML, CHMP4B, CHODL, CHRDL1, CHRDL2, CHRM3, CHRNA3, CIPC, CISD1, CITED4, CKB, CLIC4, CLIP1, CLIP3, CLIP4, CLU, CMPK1, CNBP, CNN1, CNOT7, CNTN1, CNTNAP3B, COA3, COA5, COL19A1, COL8A2, COMMD6, COMMD7, COPRS, COQ8A, CORO1C, COX14, COX17, COX20, COX6C, CPEB4, CPT1A, CPXM2, CREB3, CREM, CRIM1, CRIPT, CRTC3, CRYAB, CRYZ, CRYZL1, CSDC2, CSDE1, CSGALNACT2, CSRP1, CSRP2, CTDSP2, CTF1, CTIF, CTNNAL1, CTNND2, CTPS1, CTSB, CUEDC1, CUX1, CYFIP2, CYSLTR1, DAAM1, DAAM2, DACT3, DAG1, DAPK3, DCAF5, DCHS2, DCTN2, DCUN1D1, DDAH1, DDR2, DDX1, DDX3Y, DDX42, DEF8, DEGS1, DEK, DES, DHFR2, DHRS1, DHRS3, DHX35, DICER1, DIP2C, DIPK1A, DIPK2A, DIXDC1, DLD, DLG5, DLGAP4, DMD, DMPK, DNAJB5, DOCK10, DOCK11, DOCK7, DORIP1, DPY30, DPYSL3, DRAM2, DST, DSTN, DTNA, DTNBP1, DUSP22, DUSP23, DUSP3, DVL3, DYM, DYNC1LI2, DYRK2, DYSF, ECHDC1, ECRG4, EEIG1, EFR3A, EGLN1, EHBP1, EHBP1L1, EIF1AY, EIF2AK2, EIF2B4, EIF2S1, EIF3E, EIF4B, EIF4E3, EIF4ENIF1, EIF4G2, EIF5A2, EIF5B, ELK3, EMD, EML1, ENAH, ENDOD1, ENO1, ENTPD6, EOGT, EPB41, EPDR1, EPHB4, EPM2A, ERC1, ESD, ESYT1, ESYT2, ETV6, EXOC5, EXOC6, FAM124A, FAM13B, FAM162A, FAM168B, FAM199X, FAM20B, FAM216A, FAM234A, FAM89B, FAT1, FAXC, FBXL15, FBXL22, FBXO3, FBXO30, FBXO32, FBXO8, FBXW5, FERMT2, FEZ2, FGD6, FGF7, FGFR2, FH, FHL1, FHL2, FHL3, FILIP1, FLNA, FLNB, FLNC, FLOT1, FLOT2, FN1, FNBP1, FNIP2, FOXK1, FOXK2, FOXN3, FOXP1, FOXP2, FOXP4, FRAS1, FRG1, FSTL3, FXR2, FYCO1, FZD6, G3BP2, GADD45GIP1, GALM, GALNT10, GALNT12, GALNT18, GALNT7, GAS1, GBP2, GGPS1, GID4, GIPC1, GKAP1, GLIPR1, GLIPR2, GMDS, GNAL, GNAO1, GNAQ, GNG12, GNG7, GOLGA8B, GOLPH3, GPC4, GPD1L, GPM6A, GPR155, GPR161, GPRASP1, GREM1, GREM2, GRIK5, GRIP1, GSTM4, GTF2I, GUCY1A1, GUCY1B1, GYG1, HACD1, HADH, HAGH, HAND1, HAND2, HARS1, HBS1L, HCCS, HDAC4, HDAC7, HDAC9, HDGFL3, HDHD3, HEBP2, HEPH, HIF3A, HIGD1A, HINT1, HINT3, HIPK3, HIRIP3, HK1, HLF, HLX, HMCN1, HMCN2, HMGA1, HNRNPLL, HOPX, HOXA10, HOXB3, HOXB6, HOXD10, HOXD13, HPF1, HPSE2, HRAS, HRH1, HS2ST1, HSD17B6, HSDL2, HSF1, HSPA4L, HSPB1, HSPB2, HSPB6, HSPB7, HSPB8, HSPG2, IDH2, IFRD2, IFT38, IFT54, IFT81, IGF1R, IGFBP4, IGIP, IK, IL18BP, IL33, ILK, IMMP2L, IMPA2, ING2, INPP4A, INPP5A, INTS1, IPO5, IPO7, IQGAP1, IRAG1, IRF2BPL, IRS1, IRS2, ISCU, ITGA1, ITGA3, ITGA5, ITGA6, ITGA7, ITGA9, ITGB1, ITM2C, ITPK1, ITPKB, ITSN1, JAM3, JCAD, JMY, JPH2, KANK1, KANK2, KAT7, KATNAL1, KBTBD4, KCND3, KCNG1, KCNH2, KCNIP4, KCNMA1, KCNMB1, KCTD10, KCTD12, KCTD15, KHK, KIAA0408, KIF13A, KIF1B, KIF1C, KIF5B, KIZ, KLHDC3, KLHDC4, KLHL13, KLHL23, KLHL42, KLHL5, KMT2C, KMT5A, KPNA1, KPNA3, KPNA5, KTN1, LANCL1, LARGE1, LBR, LDAF1, LDB3, LGI1, LGI2, LGR4, LIG3, LIMS2, LIN7C, LMO3, LMOD1, LONRF2, LPP, LRCH1, LRIG1, LRIG3, LRP10, LRP5, LRRC47, LRRC7, LRRFIP1, LRRK2, LSM11, LTBP1, LURAP1L, LYN, LYSET, LZTS2, MAB21L2, MACF1, MACROD1, MACROD2, MACROH2A1, MAF1, MAGEF1, MAGI1, MAML3, MAN1A1, MANBAL, MANSC1, MAOA, MAOB, MAP1B, MAP3K20, MAP7D1, MAPK14, MAPKAP1, MAPKBP1, MAPRE1, MARCHF2, MARF1, MARVELD1, MASP1, MBNL1, MBNL2, MCRIP2, MCU, MDH1, ME2, ME3, MED10, MEF2A, MEF2C, MEGF9, MEIS1, MEIS2, METAP1, METTL5, MFF, MFHAS1, MGST1, MGST2, MGST3, MICAL2, MICAL3, MICALL1, MICOS10, MICU1, MID1, MIF4GD, MIMS2, MINDY2, MLXIP, MN1, MOAP1, MOB2, MOB3A, MORF4L2, MORN4, MPDZ, MPHOSPH6, MPP7, MRAS, MRGPRF, MRPL10, MRPL14, MRPL20, MRPL33, MRPL35, MRPL49, MRPL54, MRPS6, MSANTD3, MSN, MSRB1, MSRB2, MSRB3, MT-CO1, MT-CO2, MT-CO3, MT-CYB, MT-ND3, MT-ND4, MT-ND6, MTCH2, MTCL1, MTFR1L, MTHFD2L, MTSS1, MTURN, MUC1, MX1, MXI1, MXRA7, MYEF2, MYH11, MYH9, MYL6, MYL9, MYLK, MYOCD, MZT2A, NAA50, NACC2, NAP1L4, NAV2, NBEA, NBPF1, NCKAP1, NCS1, NDNF, NDUFA11, NDUFA12, NDUFA8, NDUFAB1, NDUFAF5, NDUFB7, NDUFB8, NDUFS5, NDUFS8, NDUFV2, NEDD4L, NEK7, NET1, NEXN, NFIX, NHLRC2, NHS, NHSL2, NIBAN1, NIBAN2, NIPAL3, NKD1, NKX2-3, NME4, NMI, NMT2, NPAS2, NPEPPS, NPTN, NR1D1, NR2C2AP, NREP, NRP2, NRTN, NRXN3, NSUN5, NT5DC3, NT5E, NTN1, NUDC, NUDCD2, NUMA1, NXN, NXPH3, OCIAD2, OGA, OGDH, ORMDL2, OSTM1, OXCT1, P2RY14, P3H2, PACS1, PACSIN3, PAIP1, PALLD, PAQR8, PARD3B, PARM1, PARP1, PARP9, PARVA, PAWR, PBRM1, PBX1, PBX3, PBXIP1, PCBD1, PCBP3, PCDH7, PCGF5, PCM1, PCP4, PCSK7, PDCL3, PDE1C, PDE3A, PDE3B, PDE4D, PDE5A, PDK2, PDK3, PDLIM3, PDLIM4, PDLIM5, PDLIM7, PEA15, PEDS1, PEF1, PELI2, PELI3, PELO, PER3, PERP, PFDN4, PFKP, PFN1, PGM1, PGM2, PGM2L1, PGM5, PHB1, PHF10, PHF19, PHF20, PHF21A, PHGDH, PHLDA3, PHLDB2, PI15, PIEZO1, PIK3C2A, PINK1, PIP4K2A, PIP5K1C, PITPNA, PITPNB, PITX1, PJA2, PKD1, PKIG, PKN1, PKP4, PLA2G2A, PLA2G2C, PLA2G5, PLCB1, PLEKHA1, PLEKHF1, PLEKHJ1, PLEKHO1, PLN, PLP2, PLS3, PLXNA4, PLXNB1, PM20D2, PMVK, PNCK, PNMA1, PNPLA2, POLD3, POLE4, POLR1D, POPDC1, POPDC2, PPP1CB, PPP1CC, PPP1R12A, PPP1R12B, PPP1R13L, PPP1R14B, PPP1R3B, PPP1R3C, PPP2R3A, PPP2R5C, PPP2R5E, PPP4R3B, PRDM6, PRELP, PRIMA1, PRKAA2, PRKAB2, PRKACB, PRKAG2, PRKCA, PRKCI, PRKD1, PRMT2, PRNP, PRPF6, PRPS1, PRRT2, PRSS23, PRUNE2, PSD, PSIP1, PSMC1, PSMD4, PSMD6, PSMD7, PTBP2, PTCHD1, PTGER1, PTGER3, PTGES3L, PTGFRN, PTGS1, PTMS, PTPA, PTPN14, PTPN21, PTPRF, PTTG1IP, PURB, PYGB, QPCT, RAB11FIP1, RAB18, RAB23, RAB29, RAB30, RAB31, RAB3GAP1, RAB4A, RAB9B, RABGAP1, RALGPS2, RAMP1, RANBP6, RAP1A, RAPGEF1, RARRES1, RASD2, RASGRP2, RASSF3, RASSF8, RBBP7, RBFOX2, RBM24, RBM38, RBMS1, RBPJ, RBPMS, RBPMS2, RCC1L, REEP1, REEP3, REPIN1, RERE, RERG, REXO2, RGMA, RGN, RGS1, RGS2, RGS9, RHEB, RHOD, RIC3, RIC8A, RIMKLB, RNASEH2C, RNF150, RNF169, RNF180, RNF181, RNF19B, RNF216, RNF217, RNF38, ROCK1, ROCK2, ROGDI, ROR2, RPL36AL, RPP21, RPS6KC1, RRM1, RRP8, RRS1, RSPO2, RSPO3, RSU1, RTN4, RWDD1, RYR2, SACK1D, SACS, SAE1, SALL2, SAMD1, SAMD4A, SAP30, SATB1, SBDS, SBNO1, SCAI, SCARA3, SCCPDH, SCN4B, SCOC, SCRG1, SCX, SDC3, SEC11C, SEC23A, SECTM1, SELENOM, SELENOW, SEMA3A, SEPTIN6, SEPTIN9, SERGEF, SERINC1, SERINC3, SERTAD4, SETD1B, SETD7, SETMAR, SFXN4, SGCA, SGMS2, SH3BGR, SH3BGRL, SHB, SHOC2, SHROOM3, SINHCAF, SIPA1L1, SLC20A2, SLC25A23, SLC25A3, SLC25A4, SLC27A6, SLC29A1, SLC2A4, SLC2A8, SLC35D2, SLC38A1, SLC48A1, SLC4A7, SLC5A3, SLC8A1, SLMAP, SLX9, SMAD9, SMIM12, SMOC2, SMS, SMTN, SNRNP25, SNTA1, SNTB2, SNX2, SORBS1, SORBS2, SORT1, SPAG7, SPECC1, SPEG, SPINK13, SPINK6, SPOCK1, SPOP, SPOPL, SREK1IP1, SRF, SRSF4, SSPN, ST6GALNAC5, STAT5B, STAU2, STK17A, STK33, STK38, STK38L, STON1, STRN3, STUB1, STUM, STX7, SUN2, SUPT3H, SURF2, SUSD6, SVIL, SVIP, SYDE2, SYNC, SYNE1, SYNE2, SYNJ2BP, SYNM, SYNPO, SYNPO2, SYT1, SYT11, SYTL2, TAB2, TACC1, TACC2, TACR2, TAF9B, TAGLN, TAPT1, TBC1D1, TBXA2R, TCAIM, TCEA1, TCEAL1, TCEAL2, TCEAL3, TCEAL4, TCHP, TDP2, TEAD1, TEAD3, TES, TESK1, TGFB1I1, TGFBR1, TGFBR3, TGM2, THBS1, THRA, THRB, THSD7A, THUMPD1, TIMM10B, TIMP2, TIPE1, TLCD4, TLE5, TLK1, TLN1, TMEM106C, TMEM158, TMEM160, TMEM200B, TMEM245, TMEM25, TMEM35A, TMEM47, TMEM51, TMEM54, TMEM8B, TMOD1, TMTC2, TMUB1, TMX4, TNC, TNRC18, TNS1, TOM1L1, TOR1AIP1, TOX3, TPD52, TPD52L1, TPM1, TPM2, TPM4, TPRG1L, TRAF5, TRAK2, TRAP1, TRIM35, TRIM47, TRIO, TRMT61A, TRNP1, TSC22D1, TSHZ1, TSPAN15, TSPAN18, TSPAN2, TSPAN5, TSR2, TSSC4, TTC1, TTLL7, TUBA1A, TUBA4A, TUBB, TUBB6, TUSC2, TXNRD1, TYRP1, UBA3, UBAC1, UBALD1, UBE2E2, UBE2F, UBE2G1, UBE2G2, UBE2V2, UBE4B, UBR4, UBXN2B, UGP2, UNC45A, UPF3B, UQCRFS1, USO1, USP12, USP14, USP31, USP34, USP53, UTP11, UTRN, UXS1, VASP, VAT1L, VCL, VDAC2, VDAC3, VEGFC, VEZT, VGLL3, VPS13A, VPS29, VPS37C, VPS72, VTI1B, VWA1, WASL, WBP1L, WBP2, WBP4, WDFY1, WDR1, WDR6, WDTC1, WFDC1, WFDC2, WFS1, WIZ, WNK1, WNT2B, WNT9A, WWC3, WWTR1, XRCC6, YAP1, YBX1, YPEL3, YPEL5, YWHAH, ZBTB38, ZCCHC24, ZDHHC2, ZDHHC21, ZER1, ZFHX4, ZFPM2, ZFYVE21, ZMAT1, ZMAT2, ZMYND11, ZNF219, ZNF33B, ZNF354A, ZNF385B, ZNF444, ZNF503, ZNF536, ZNF777, ZNF827, ZNF853, ZNG1B, ZNRF1, ZNRF2, ZPR1, ZSWIM9, ZYX

Column: 12276_2025_1573_MOESM2_ESM.xls-Supplementary_Table_13-Unnamed_36
Genes (1232): ABCB1, ABCC1, ABCC3, ABCF1, ABL2, ABRACL, ACBD3, ACO1, ACSL1, ACSL4, ACTN1, ACTR3, ADAM12, ADAM17, ADAM19, ADAM23, ADAMTS12, ADAMTS2, ADAMTS6, ADGRE2, ADM, ADORA2B, ADRM1, AEBP1, AEN, AFAP1, AGPAT4, AGR2, AGT, AKR1A1, AKR1B1, ALAS1, ALCAM, ALDH18A1, ALDH1L2, ALDH3B1, ALG3, ALPK2, AMPD2, AMPD3, ANGPTL2, ANKH, ANKLE2, ANKRD28, ANOS1, ANTXR1, ANXA5, AP2S1, APBA2, APOL1, APOL2, ARCN1, ARF4, ARFGAP1, ARFGAP3, ARG2, ARHGAP1, ARHGDIA, ARHGEF19, ARHGEF2, ARL4A, ARL4C, ARL5B, ARMC9, ARPC1B, ARPC2, ARPC5L, ARSG, ARSI, ASPHD1, ASPN, ASPSCR1, ASS1, ATF3, ATF5, ATG101, ATG13, ATG7, ATOSB, ATOX1, ATP13A2, ATP13A3, ATP2A2, ATP5F1E, ATP5MF, ATP6V0B, ATP6V0D1, ATP6V0E1, ATP6V1A, ATP6V1F, AVEN, AZIN1, B4GALT1, B4GALT2, BACC1, BACE1, BACE2, BAG3, BAIAP2, BAMBI, BASP1, BATF3, BAX, BBC3, BCAR1, BCAT1, BDKRB1, BGN, BHLHE22, BHLHE40, BHLHE41, BICC1, BICD1, BID, BIRC3, BMAL2, BMP1, BNC2, BPGM, BRI3, BTBD19, BTN2A2, BZW1, C11orf24, C11orf96, C12orf75, C16orf95, C1QTNF6, C1orf115, C1orf122, C1orf198, C2CD2, C3, C3orf80, CA12, CACYBP, CALR, CALU, CANT1, CAPG, CAPZB, CARHSP1, CBX3, CCDC167, CCDC28B, CCDC34, CCDC71L, CCDC85B, CCL20, CCL26, CCL3, CCM2, CCN4, CCND1, CD24, CD248, CD276, CD82, CD83, CDC25B, CDC42EP1, CDC42EP3, CDH11, CDH2, CDK14, CDK2AP1, CDK2AP2, CDK5, CDK6, CDKN2A, CDKN2B, CDR2, CDR2L, CDV3, CEBPB, CEMIP, CEMIP2, CERCAM, CFB, CFI, CFL1, CGAS, CGREF1, CHI3L1, CHI3L2, CHN1, CHORDC1, CHPF, CHPF2, CHRDL2, CHST15, CISD1, CISD2, CKAP4, CKLF, CKS2, CLDN3, CLDN4, CLIC3, CLIC6, CLIP2, CMPK2, CMTM3, CNIH3, CNN2, COL10A1, COL11A1, COL12A1, COL16A1, COL1A1, COL1A2, COL24A1, COL27A1, COL3A1, COL5A1, COL5A2, COL5A3, COL6A1, COL6A3, COL7A1, COL8A1, COL8A2, COL9A1, COLGALT1, COMMD5, COMP, COPA, COPG1, COPS8, COPZ2, COQ10B, COTL1, COX5A, COXFA4L3, CPD, CPEB4, CPXM1, CRABP2, CREB3, CREB3L1, CRISPLD1, CRYAB, CSGALNACT1, CSGALNACT2, CSMD2, CSNK1G2, CST1, CTHRC1, CTIF, CTNNBIP1, CTSA, CTSB, CTSH, CTSK, CTSS, CXCL1, CXCL2, CXCL3, CXCL5, CXCL6, CXCL8, CXCL9, CXXC5, CYB561, CYB561D2, CYBA, CYLD, CYP1B1, DAB2, DAP, DAPK3, DAXX, DBI, DCBLD1, DEDD2, DERL3, DHRS3, DIO2, DNAJA1, DNAJA4, DNAJB1, DNAJB11, DNAJB4, DNAJB6, DNAJC25, DNASE1L1, DNM1, DNPH1, DPYSL3, DRAM1, DSG2, DUSP1, DUSP10, DUSP2, DUSP3, DUSP5, DUSP8, DYRK3, E2F3, EAF1, EDEM1, EEF1AKMT4, EEIG1, EEPD1, EFHD2, EFNB2, EGR2, EGR3, EHD3, EIF4E2, EIF4G1, EIF5A, ELF3, ELK1, ELK3, ELL2, ELN, ELOVL5, EMC10, EMP1, EMP3, ENC1, ENO1, EPCAM, EPDR1, EPHB3, EPSTI1, ERF, ERN1, ERO1A, ETS1, ETV4, ETV6, ETV7, EVA1A, EVA1B, F2R, F2RL2, FABP1, FADS1, FADS2, FADS3, FAM107B, FAM114A1, FAM167A, FAM174C, FAM20A, FAM20C, FAM234A, FAP, FASN, FBLN2, FBN1, FBXO32, FGD6, FHIP2B, FIBIN, FIBP, FJX1, FKBP10, FKBP11, FKBP14, FKBP4, FLCN, FMNL3, FMOD, FN1, FNDC1, FNDC10, FNIP2, FOSB, FOSL1, FOXO1, FOXP4, FOXQ1, FSCN1, FSTL1, FSTL3, FTH1, FTL, FUOM, FURIN, FXYD3, FZD2, FZD6, FZD8, G0S2, GADD45A, GALNT10, GALNT15, GALNT5, GAPDH, GAS1, GAS7, GBA1, GCH1, GCNT1, GDF15, GEM, GFPT1, GFPT2, GFUS, GGCT, GJB2, GK, GLIPR1, GLIS2, GLIS3, GLMP, GMPPA, GMPPB, GNA12, GNL3, GOLGA2, GOLGA3, GOLM1, GOLT1B, GPAT4, GPNMB, GPR176, GPR68, GPRC5A, GPX4, GPX7, GPX8, GRAMD1A, GREM1, GRINA, GSR, GSTO1, GUCY1A1, GUCY1B1, GXYLT2, H2AC6, HAGHL, HAPLN3, HDGF, HDIP1, HDLBP, HERPUD1, HES4, HES6, HEY1, HIC1, HIF1A, HILPDA, HIVEP3, HK2, HM13, HMGA1, HMGA2, HMGCS1, HMGXB3, HMOX1, HOMER3, HOPX, HOXB7, HRH1, HS3ST3A1, HSBP1L1, HSD11B1, HSD17B14, HSD3B7, HSP90AA1, HSP90AB1, HSP90B1, HSPA1A, HSPA1B, HSPA4, HSPA5, HSPA6, HSPA8, HSPB1, HSPD1, HSPE1, HSPG2, HSPH1, HTRA1, HTRA3, HYOU1, ICAM1, IDO1, IER2, IER3, IER5L, IFFO2, IFI44L, IFIT3, IGDCC4, IGF2BP2, IGFBP2, IGFBP4, IGFBP5, IKBIP, IKBKE, IL11, IL18BP, IL1B, IL24, IL27RA, IL32, IL4I1, IL4R, IL6, IL7R, INHBA, INSIG1, IRAK1, IRAK2, IRS1, IRS2, ISG15, ISG20, ISLR, ITGA11, ITGA2, ITGA5, ITGAV, ITGB5, ITGBL1, ITPRIP, JAK3, JCAD, JPT1, JTB, KCNG2, KDELR2, KDELR3, KDM5B, KDM6B, KIAA0930, KIAA1217, KIAA1755, KIF26B, KIFC3, KLF2, KLF3, KLF6, KLHL5, KLRD1, KRT19, LACC1, LAGE3, LAMA1, LAMB3, LAMTOR2, LAP3, LDHA, LDLR, LEF1, LGALS1, LGALS4, LGALS9, LGI2, LGR4, LHFPL2, LIF, LIMD2, LIMK1, LIMK2, LMAN1, LMCD1, LMNA, LMO7, LOX, LOXL1, LOXL2, LRRC15, LRRC32, LRRC59, LRRC61, LRRC8A, LRRC8D, LRRFIP1, LSAMP, LSM10, LSS, LTBP1, LTBP2, LUM, LUZP1, LXN, LY6E, LY96, LYPLA2, MAFB, MAFF, MAFG, MAGED1, MAGOHB, MANF, MAP2K3, MAP3K5, MAP3K8, MAP4K4, MAP7D1, MAPK6, MAPKAP1, MAPKAPK2, MARCKS, MARCKSL1, MARVELD1, MAST2, MATN3, MCL1, MCUR1, MDFI, MDFIC, MDK, MDM2, MED8, MEDAG, MEGF6, MEST, METRNL, MFAP2, MFSD12, MGAT1, MGST1, MICAL2, MICALL2, MIF, MKX, MLEC, MLLT11, MLPH, MLXIP, MME, MMP1, MMP11, MMP14, MMP19, MMP2, MMP3, MOV10, MOXD1, MPZL1, MRAS, MRC2, MRPL12, MRPL14, MRPL17, MRPL18, MRPL52, MRPS12, MRPS24, MSANTD3, MSC, MSMO1, MSX1, MSX2, MT1E, MT1F, MT1G, MT2A, MTCH2, MTFP1, MTHFD1L, MUC1, MVP, MX1, MXD1, MXRA5, MXRA8, MYDGF, MYH10, MYH9, MYL12A, MYO10, MYO1D, MYO1E, MYO9B, NAA50, NALF1, NAMPT, NANS, NCAM2, NCKAP5L, NCOA7, NCS1, NDEL1, NDRG1, NDUFS8, NECAP2, NECTIN2, NEK6, NEU1, NFATC1, NFE2L3, NFKB1, NFKB2, NFKBIB, NFKBID, NFKBIE, NFKBIZ, NFYB, NIBAN2, NICOL1, NID2, NINJ1, NINJ2, NMB, NME1, NOP10, NOX4, NPAS2, NPC2, NPLOC4, NPTX2, NR1D1, NR4A1, NR4A2, NR4A3, NRAS, NRBF2, NRBP1, NREP, NRIP1, NRP2, NT5DC2, NTM, NUAK1, NUAK2, NUDT14, NXN, OAS1, OAS3, OCIAD2, OGFOD1, OLFM2, OLFML2B, ORAI2, ORMDL2, OSTC, P3H1, P3H3, P3H4, P4HA1, P4HA3, P4HB, PAG1, PALM2AKAP2, PAPSS2, PCNX1, PCOLCE, PDE10A, PDGFC, PDGFRB, PDGFRL, PDIA4, PDLIM2, PDLIM4, PDPN, PDXDC1, PDXK, PEA15, PEDS1, PERP, PFKFB3, PFKFB4, PFN2, PGAP6, PGD, PGM2L1, PGM3, PHC2, PHF23, PHGR1, PHLDA1, PHLDA2, PHLDA3, PHPT1, PIEZO1, PIGR, PIM1, PIM3, PKM, PLA2G15, PLAU, PLAUR, PLBD2, PLEC, PLEKHM2, PLEKHO2, PLIN2, PLIN3, PLK3, PLOD1, PLOD2, PLPP2, PLPP4, PLPP5, PLXDC2, PLXNA1, PLXNA4, PLXNC1, PMAIP1, PMEPA1, PML, PMM2, PNO1, PODNL1, POFUT4, POGLUT2, POLR2L, POLR3D, POMP, POU2F2, PPIB, PPIF, PPP1CA, PPP1R14B, PPP1R15A, PPP1R18, PRAF2, PRAG1, PRDX4, PRELID1, PRKCA, PRR5L, PRRC1, PRRX1, PRRX2, PSMA2, PSMB9, PSMD1, PSMD14, PSMD7, PSME2, PSME4, PTGDR, PTGER3, PTGES, PTGFR, PTGIS, PTGS1, PTGS2, PTHLH, PTK7, PTP4A1, PTP4A2, PTS, PTTG1IP, PXDC1, PYCR1, QPCT, RAB11FIP1, RAB27A, RAB29, RAB31, RAB32, RAB3B, RAB3IL1, RAB5IF, RABAC1, RAI14, RALA, RAMP1, RANBP9, RANGAP1, RARG, RARRES1, RARRES2, RARS1, RASGRF2, RASSF8, RCAN1, RCC2, RCN2, RCN3, REEP5, REG1A, REG1B, REL, RELB, RELT, RGCC, RGS16, RGS19, RGS3, RHBDF2, RHOBTB1, RHOC, RHOD, RHOQ, RIN2, RIPK2, RIPOR3, RNF144A, RNF145, RNF19B, RNF207, RNF24, ROBO1, ROBO2, ROR2, RPL28, RPN1, RPN2, RRAD, RRBP1, RRP36, RSAD2, RUBCNL, RUNX1, RUNX3, S100A10, S100A11, S100A16, S100A3, S100A6, S1PR2, SALL4, SAR1A, SAT1, SBNO2, SCAMP4, SCARF2, SCD, SCG5, SDC1, SDF2L1, SEC11C, SEC13, SEC14L2, SEC22B, SEC23A, SEC24A, SEC24D, SEC31A, SEC61A1, SEC61B, SEC61G, SEL1L3, SELENOH, SELENOM, SELENOS, SEPTIN11, SERINC2, SERINC5, SERP1, SERPINB8, SERPINB9, SERPINE1, SERPINE2, SERPINH1, SERTAD4, SEZ6L2, SFRP4, SGIP1, SGK1, SGMS2, SH3BGRL3, SH3BP4, SH3GL1, SH3PXD2B, SHB, SHC1, SHC3, SHISA2, SIPA1L1, SIPA1L2, SIRPA, SIX4, SKIL, SLAMF8, SLC11A2, SLC12A8, SLC16A3, SLC17A5, SLC17A9, SLC1A3, SLC20A1, SLC24A3, SLC25A22, SLC25A33, SLC25A37, SLC2A1, SLC2A10, SLC2A6, SLC30A1, SLC30A7, SLC31A1, SLC35C1, SLC36A1, SLC38A5, SLC38A7, SLC39A13, SLC39A14, SLC39A7, SLC39A8, SLC3A2, SLC43A2, SLC44A1, SLC46A3, SLC52A2, SLC5A3, SLC66A1, SLC6A6, SLC6A8, SLC7A1, SLC7A7, SLFN5, SMAD7, SMARCA4, SMCO4, SMOX, SMPD1, SNCAIP, SND1, SNX10, SOD2, SORCS2, SOX11, SOX4, SPARC, SPATS2, SPATS2L, SPCS3, SPECC1, SPG21, SPHK1, SPINK4, SPOCK1, SPON2, SPSB1, SPTY2D1, SQLE, SQSTM1, SRA1, SRM, SRP19, SRPRB, SRPX2, SSH1, SSR3, ST3GAL6, ST6GALNAC5, STARD10, STARD4, STAT1, STAT2, STC1, STEAP1, STEAP2, STEAP3, STIP1, STK10, STK17A, STK17B, STK38, STRA6, STX3, STX4, STXBP5, SUGCT, SULF1, SULF2, SURF4, SUSD6, SYAP1, SYNJ2, TAF10, TAF13, TAFA5, TAMALIN, TANC2, TAP1, TAP2, TAPBP, TARS3, TAX1BP3, TBC1D2, TBC1D8B, TCEAL9, TCF3, TEN1, TENM3, TENM4, TFAP2C, TFF3, TFRC, TGFB1, TGFBI, TGFBR1, THBS1, THBS2, THEMIS2, THY1, TIGAR, TIMM17A, TIMP1, TIMP2, TIMP3, TIPARP, TLCD1, TMED3, TMED9, TMEM119, TMEM120B, TMEM132A, TMEM158, TMEM167A, TMEM184B, TMEM208, TMEM214, TMEM258, TMEM263, TMEM45A, TMEM51, TMEM63B, TMEM87B, TMEM88, TMSB10, TMTC4, TMUB1, TNC, TNFAIP2, TNFAIP3, TNFAIP6, TNFAIP8, TNFRSF10B, TNFRSF11B, TNFRSF12A, TNFSF11, TNFSF14, TNFSF15, TNFSF4, TNFSF9, TNIP1, TNS3, TOM1, TP53RK, TPM3, TPM4, TPST1, TPST2, TRAF1, TRAF2, TRAF4, TRAM1, TREM1, TRIB1, TRIM16, TRIO, TSKU, TSLIG3A, TSPAN11, TSPAN5, TSPAN8, TSPAN9, TSPO, TST, TTC7A, TTLL12, TTYH3, TUBA1C, TUT7, TWF2, TWIST1, TXNL4A, TYMP, UBC, UBD, UBE2L6, UBE2Z, UBTD1, UCHL1, UCK2, UCN2, UGCG, UGDH, UNC5B, UQCC2, USB1, USP18, USP54, VASH2, VASN, VCAM1, VCAN, VDAC1, VDR, VEZT, VGLL3, VGLL4, VOPP1, VPS37B, VPS37C, VTI1B, VWA5A, WARS1, WBP1L, WDFY1, WDR86, WEE1, WIPF1, WIPI1, WNT2, WNT5A, WTAP, XBP1, XPOT, XYLT1, YARS1, YES1, YIF1A, YIF1B, YIPF2, YKT6, YPEL2, YWHAG, YWHAH, ZBTB21, ZC3H12A, ZCCHC24, ZDHHC12, ZDHHC24, ZDHHC9, ZFAND2A, ZFAND3, ZFHX4, ZFP36L1, ZMIZ2, ZNF267, ZNF275, ZNF281, ZNF469, ZNF521, ZNF593, ZNF668, ZSWIM4

Column: 12276_2025_1573_MOESM2_ESM.xls-Supplementary_Table_13-Unnamed_37
Genes (610): A2M, ABCA1, ABCA10, ABCA6, ABCA8, ABCA9, ABHD14A, ABHD14B, ABHD17C, ABI3BP, ABLIM3, ABRAXAS1, ACKR3, ACP5, ACSS3, ACVRL1, ADAM28, ADAMDEC1, ADAMTSL3, ADAMTSL4, ADCY7, ADD3, ADGRL2, ADGRL3, ADH1B, ADI1, ADSS1, AHCTF1, AHR, AKAP12, ALDH16A1, ALDH6A1, ALDH9A1, ALS2CL, ANK2, ANK3, ANKAR, ANKRD33B, ANKRD35, ANP32B, APBB1IP, APMAP, APOC1, APOE, APOL3, APOL4, AQP3, ARHGAP15, ARHGAP20, ARHGAP24, ARHGAP6, ARRDC3, ATOH8, ATOSA, ATP10D, BABAM2, BASP1, BAZ2B, BMPER, BST2, C1R, C1RL, C1S, C2, CACHD1, CADM1, CARD16, CARD6, CASP1, CASP4, CCDC102B, CCDC122, CCDC68, CCL11, CCL13, CCL2, CCL8, CCN1, CCNG2, CCNI, CCS, CD302, CD4, CD68, CD69, CD74, CD81, CDK6, CELF2, CEP126, CEPT1, CFD, CFH, CGNL1, CHEK2, CHL1, CHST7, CLDN23, CLEC11A, CLEC2B, CLEC3B, CLMB, CLSTN3, CNST, CNTN4, COL13A1, COL15A1, COL23A1, COLEC11, COX7C, CP, CPNE8, CREG1, CRISPLD2, CRYBG3, CSF1, CTSC, CTSO, CTSS, CUTC, CXCL14, CYGB, CYP4V2, CYSLTR1, DAB2, DCBLD1, DDX60, DGKE, DKK3, DNAJC4, DOCK5, DPP4, DPYD, DRAM2, DTWD1, DTX4, EDA2R, EDEM2, EDIL3, EEF1B2, EEF1D, EEIG2, EFCC1, EFEMP1, EIF2S3, EIF3E, EIF3F, ELANE, EMCN, EMID1, EMILIN1, ENG, ENPP6, EPHA3, EPHA7, EPHX1, ERCC6L2, ETHE1, EVA1A, EXOC3L4, FABP4, FABP5, FAM107A, FAM111A, FAM228B, FARP1, FAT4, FBLIM1, FBLN1, FBLN5, FBXO44, FCGRT, FGF7, FGFR2, FGFR4, FHL2, FIGN, FLT3LG, FNDC1, FOSL2, FUT8, FXYD5, FXYD6, FZD1, GABRA2, GABRE, GAS6, GASK1B, GBP3, GCSH, GFRA1, GGT5, GIMAP2, GLIS3, GLUL, GMFG, GNG11, GPC4, GPC6, GPR137B, GPR63, GPX3, GRAMD2B, GRIA3, GRIA4, GRK5, GSTA4, GSTM5, GTF2IRD2, HAAO, HAPLN1, HAS2, HEPH, HERC5, HLA-DPA1, HLA-DRB1, HMCN1, HNMT, HNRNPA1, HNRNPA1L3, HSBP1, HSD17B8, HTATIP2, IFI16, IFI44, IFITM1, IFITM3, IFNAR2, IFNGR1, IGBP1, IL15RA, IL1R1, IL34, IL6ST, IL7, IP6K2, IQGAP2, IRAK3, IRF8, ITIH5, JAZF1, JDP2, KANK1, KAZN, KCND3, KCNS2, KCNS3, KCTD12, KCTD3, KHDRBS3, KIAA0040, KITLG, KIZ, KLF15, KLRF1, LAMA2, LAMB1, LAPTM4B, LETMD1, LGALS3BP, LGMN, LIFR, LPAR1, LPAR6, LPCAT3, LRP1, LRP11, LRRC75A, LSM6, LSP1, LTBP4, LUM, MAF, MAMDC2, MAML2, MAN1C1, MAPK10, MATN2, MBD5, MBP, MCTP1, METRN, MFAP4, MINDY3, MITF, MNS1, MUSK, MXRA5, MYO6, N4BP2, NAAA, NAALADL2, NAPRT, NAV2, NBPF3, NCAM1, NCKAP5, NDNF, NEGR1, NEK9, NFIA, NHERF2, NID1, NKD2, NKTR, NOA1, NOP53, NOVA1, NR1H3, NR2F1, NSA2, NTF3, NTHL1, NTN4, NTPCR, NUDT3, ODF2L, OLFML1, OLFML3, OSMR, OTULINL, OXER1, P2RX1, P2RY1, P2RY14, PAM, PAPPA, PAPSS1, PARM1, PAXX, PBX1, PCDH18, PCDH19, PCDH7, PCLO, PDE1C, PDE3B, PDE8A, PEAK1, PEAR1, PEX11A, PFDN5, PGR, PGRMC1, PHACTR3, PHF11, PHLDB3, PIAS1, PID1, PIEZO2, PIGX, PKDCC, PLA2R1, PLAAT4, PLEKHA5, PLEKHA6, PLEKHH2, PLPP1, PLPP3, PLTP, PPA1, PPARG, PPFIBP1, PPP1R14A, PRCD, PRCP, PRDM8, PRKAR2B, PRNP, PROCR, PROS1, PSD3, PSD4, PTCH2, PTGER2, PTGER4, PTGFR, PTGFRN, PTK7, PTN, PTPRD, PTPRK, PTPRN2, PXK, PYCARD, QPRT, QSOX1, RAB13, RACGAP1, RACK1, RASL11A, RBFOX1, RBL2, RBP1, RBP5, RCSD1, RESF1, REV3L, RFTN1, RHOBTB3, RHOJ, RIOX2, RIPOR3, RND3, RNF112, RNPC3, ROBO1, ROR1, RPL10, RPL11, RPL12, RPL13, RPL13A, RPL17, RPL18, RPL18A, RPL19, RPL21, RPL22, RPL23A, RPL26, RPL27, RPL27A, RPL28, RPL29, RPL3, RPL30, RPL32, RPL34, RPL35A, RPL37, RPL39, RPL6, RPL7, RPL7A, RPL9, RPLP0, RPLP2, RPS10, RPS11, RPS12, RPS13, RPS15A, RPS16, RPS18, RPS19, RPS2, RPS23, RPS24, RPS26, RPS27, RPS27A, RPS28, RPS29, RPS3, RPS3A, RPS4X, RPS5, RPS6, RPS6KA2, RPS7, RPS9, RPSA, RTP4, RUNX2, RXRA, SALL1, SAMD11, SAMHD1, SBF2, SCARA5, SCARB2, SCD5, SCN1B, SCT, SEC11A, SELENOP, SEMA3E, SEMA4B, SEPTIN11, SEPTIN4, SERPINB6, SERPINE2, SGCE, SLC18B1, SLC40A1, SLC7A7, SLC9A9, SLCO1C1, SLCO2B1, SLFN12, SLIT2, SLITRK6, SMAD9, SMARCA2, SMARCD2, SMC4, SMIM20, SMPDL3A, SNAI1, SNAI2, SNED1, SOD3, SOX9, SP110, SPATA6, SPON1, SPRED1, SPRY1, SPRY2, SPTBN1, SRGAP1, SSBP3, ST6GALNAC4, ST8SIA1, ST8SIA4, STAMBPL1, STAT2, STIM1, STK39, STMN2, STOX2, STRADB, STS, SVEP1, SYNDIG1, SYTL4, TAC3, TANC1, TBC1D16, TBC1D9, TCF21, TCF7L1, TCIM, TDO2, TFPI, TFPI2, TGFBR2, THBD, THSD4, TIMP4, TLE4, TLN2, TLR4, TM4SF1, TMEM144, TMEM150C, TMEM176A, TMEM176B, TMEM179B, TMEM218, TMEM219, TMEM256, TMEM37, TMEM91, TMEM98, TMSB4X, TMT1A, TNFRSF14, TNFRSF1B, TNFSF10, TNS2, TNXB, TOX2, TPCN1, TPT1, TRAF3IP2, TRANK1, TRERF1, TRIL, TRIM22, TRIM24, TRIQK, TRPC4, TSPAN11, TSTD1, UBA52, UBE2E3, UBXN1, UNC5C, USP46, VAT1L, VCAM1, VCAN, VIM, VMO1, VMP1, VNN2, WARS1, WNT2B, WNT4, WWP1, XAF1, YAF2, ZBTB16, ZEB2, ZFP36L2, ZMAT3, ZMYND8, ZNF106, ZNF117, ZNF217, ZNF254, ZNF277, ZNF385A, ZNF536, ZNF595, ZNF608, ZNF680, ZNF704
